Source: Rummagene, which extracts columns of genes from supplementary tables. Genes are given as human symbols even where the study used another organism, and not in the table's order.

Genes (1445): BSG FBXW11 ZNF681 HAUS2 ARMC7 TATDN1 ANKHD1 KDM1B DYRK1A TCAF1 SERPINA2 UNKL ATP23 SUGP1 SART1 DCDC1 SRP72 KIF2A POT1 GTF2H1 IGF2BP1 SUDS3 CDC42 MSH2 RSU1 PRPF18 LSM3 METTL26 SETD1A CIT PHB1 AGO3 S100A9 DPYSL5 TTC3 ZWILCH CEP295NL INTS14 PRPF38A RABL3 ALKBH5 PSMD8 DLX2 KATNA1 BICD1 UBE2G1 UPF3B HERC1 SKA1 NUP58 NCKIPSD UNC45A DDA1 SDC4 RBBP5 KCMF1 MSH6 HYPK DLG1 ACADM DYNLT3 PRKAG1 CCDC175 MVB12A DCTN4 KIZ NSUN2 ZNF280D PDAP1 CNN1 CCDC169 PEAK1 TPT1 OLIG2 EGFR SEC24B SYCP3 MLST8 SRSF4 FAH RYBP SFSWAP RFC3 E2F5 TNRC6B AGAP3 DNAJC28 STARD7 METTL1 RAD51C LRSAM1 SNX2 DSCAML1 BSDC1 DERA COPZ1 DCTN3 SKIC8 TRIO ADGB NUP153 BECN1 LETM1 BAZ2B UBE2S KBTBD12 SIRT3 SRP14 SDHAF1 PAK4 HAUS5 PPP6R3 NOP56 SNX27 MRPS27 VPS26B TTC7B AP4S1 TJAP1 PPP1R21 NDNF FAM199X EPB41L1 MNDA AK1 VPS33B RILP ZDHHC15 FAM186B DYNC2LI1 MTR CCDC28A COMMD6 PAFAH1B2 SERPINB3 SMARCD1 CHURC1-FNTB AGL NIBAN2 IARS1 CLPB STK26 CCDC88B AAR2 MTMR14 INSYN2B CAMKK1 NAE1 NR5A1 HIRIP3 PABIR1 PDCD10 MTMR9 CLUH DNAJB4 ABI2 RPRD1A MAPKAPK3 SNAPIN ZNRD2 ZFHX3 FBP1 POLE2 IFT27 FASN BCOR UBE2C PPA2 C1QBP UBE2H CDK2AP2 CIMAP2 QTRT2 TRIP4 ELP6 TRIM32 URB1 SSU72 IMMT MRPL28 BRD10 DHX16 TOGARAM2 THAP9 FNBP1L MRPL21 CANX FAIM UACA ZC3H12C CRYZL1 FYN LSM2 OLA1 FAM81A QTRT1 DDX28 GMEB1 RBM25 GNL3 HEATR5B IMP3 DLG3 CREBBP DNAJC21 GEMIN6 SNRPA1 MGME1 RPAP2 KIAA0930 KEAP1 MTHFD1L DBT INSRR SESTD1 MYO9B CDCA5 KIF20B GPS1 CPOX LIMS1 TLN1 LRRK2 PRTFDC1 TBC1D13 ARL6IP4 METAP2 WASF1 CEP162 LAMTOR1 ZNF430 SIAE MRPL47 EML4 FBLIM1 MRPL50 HSDL2 AKIRIN2 C11orf96 MRPL12 STX8 MRPS23 TBCCD1 ARHGEF7 GPC1 PYGB SNX3 NXN OLFM1 RPS18 SLC25A11 TBCE KIF19 TCHP SETX COA4 APOLD1 PRR3 SUCO TCP11L1 CFAP298 PYCR3 ZFR DCXR DHX38 FAM91A1 ALDH7A1 TSPYL1 ORC2 ERCC1 SGTA AIRIM FMNL2 MCTS1 ASNS MAP7D1 MDH1 PPM1B AS3MT F8 DDX50 MAPRE1 MAP4K4 GNB2 PELO FLG2 AARS1 NGEF NSMCE4A CRTAP NDUFA10 GABPB1 DNAH8 ELP1 STEEP1 BID DAZAP2 UBE2D2 RAB33A PURA AAK1 RNF181 SAP30BP CDC27 GATAD1 WDR83 LIMK2 ARHGAP20 CCAR1 RPS15A PCTP ALDH16A1 DPP9 ASF1B RPP25L PIN4 GTF2B RNF7 PDIA4 GLMN ITGA11 BLOC1S3 MED11 CDC42EP1 ACBD3 CBX1 STMN2 BOP1 CDK5R1 CCDC158 CTBP2 SORBS3 MEAF6 EIF3H MAPK1IP1L DCAF10 TIGAR NDEL1 ELP5 RPA1 DIAPH3 PPP1R14B ARL3 CNOT1 USE1 GBE1 MLLT11 RNF31 GCN1 DDHD2 FOXN3 PTMA SCRN3 TOM1 RPP38 CUL2 APOBEC3C SMARCC2 GATD1 ZNF23 RAD23B NDUFV2 NCBP1 COMT PLOD1 SCAF1 FBXO21 FAM120B FANCB RIMS1 RMC1 RIBC2 GTF2I ZSWIM2 FAM241A ADISSP CBX8 CHCHD4 MIF4GD SF3B4 XTBD1 LPIN3 HAUS8 GRM6 NID1 PPIB LRPPRC VAC14 PEBP1 RNF40 MNAT1 ACAT2 HECA SLC25A6 YJU2 GRIA2 TBC1D15 KRT6B AMN UBE2L3 TPRKB KDM1A ADPGK PSMF1 FKBP3 SIRAL1 WDR91 GPC3 GPBP1 IBTK NHLRC2 CSPP1 PRADC1 GNB1L FAM120A ZNF428 CHAC1 PRPS2 TK1 TNIP2 VTI1B SNRPE TMEM74 SNRNP200 ANKRD2 HMGB4 ARMC8 SLIRP CYCS ZWINT RUFY3 LANCL1 OR1L1 TWF1 LAMTOR3 EED BBOF1 GFAP RPP14 NMRAL1 EPDR1 TTN IPO5 ACSF2 SPR DYNLL2 RPAIN CNOT10 EIF4A2 FAM120C NUDT2 PREP UVRAG PSMG1 LEO1 DYRK2 TP53RK DBNDD2 SHMT2 NIPSNAP1 ANAPC1 RPL14 JAKMIP2 SRCIN1 GSTP1 RPL19 PLEKHH1 TAB1 IFIT1B RRM1 DRG2 SDCCAG8 CSTF3 CRTC1 SNRPD1 ZKSCAN7 NUP133 KRT6A ARSA ABT1 FLNC BCCIP RPL10A FBN2 SCO2 CNP COMMD1 BKGD ZC3H6 ENAH KIF14 CAND1 RDX MTRF1 C2CD5 PRKCI AP3S1 CCDC22 KDM4B IRF2BPL FERMT2 SKA3 ZSWIM8 CHMP2B KIF13B PIK3R4 BIRC2 PHKB PPID UCHL5 YBX3 HSD17B4 PSMD11 CHD6 SNX32 NME1 SPMAP2L SALL4 PPP6R2 MRPL4 RTF2 ARG1 GOT2 TRIP10 TAF10 RFC4 MMACHC R3HDM1 AURKA TAOK3 RPA2 NOP16 SRP68 MVB12B TSR2 KRT18 GPC6 ZCCHC10 ZNF667 WDR36 DNAAF4 MATCAP2 IAH1 RAD51AP2 ACTL6A HK1 CNOT9 AEBP1 CDK14 SNX1 TUBB2A AKR1B1 SPOUT1 KIF11 GAR1 PSMD13 ASCC2 EFCAB6 GRIN3A KLC1 SIK2 RAB11FIP4 CYC1 SRPK2 PAFAH1B1 AP1S1 SLITRK6 HOXA1 ROCK2 GSTM2 HS1BP3 VDAC2 PATJ NDRG3 SS18 IGSF10 RPN2 ZNF502 PDF PRDX5 RBM48 BRD2 PACSIN3 PRCC PSMC5 SUPT7L TGM3 UFM1 LAMTOR5 UBXN7 PSME4 SPATA2 IRAG1 PALM2AKAP2 MPG GPATCH2 DSG2 SSB SCOC NECAP2 PDE12 ST3GAL6 CLIC5 GLYATL3 NUP50 EIF1B IFT20 RCOR1 ANKRD13A PSAT1 UQCRC1 ZNF117 MRGBP UBE2O SCRN1 GOLPH3 PRKAA2 PRORP SFXN1 PLA2G4A ARID1A DNAJC9 CAP1 DCHS1 WDR6 UBE2V2 SSX3 PGK1 ITPA KRT7 TFDP1 MYO6 CDK5 LYPLA1 PI4K2B CDK16 FNTA NDUFA8 RGL1 GPALPP1 COPB1 MSN GEMIN2 LRRC40 IPO4 NUP98 ODF2L MKRN1 SMG9 LCA5L CA2 DNAJB2 KIAA1217 NUP42 SCRIB EIF5B NME7 GFPT1 ATP5F1C GPR158 DNAJC12 ZHX3 DMAP1 RPS6KB1 PRXL2A EIF4EBP1 GRID2IP LYAR C12orf57 GTF2F2 NANOGNB FTH1 TFAM EDARADD TRAPPC8 NDUFS1 RNF126 FAF1 KRT77 RILPL1 STK24 GALR1 CPPED1 GEMIN7 ATM HSPE1 WDR1 ABCD3 COX6B1 AKTIP WIZ CDC14A MRPS25 ARPC1A NOSIP PLOD3 THUMPD3 OAZ1 RAB11FIP1 SPAG5 TPRX1 GMDS LZTFL1 NDUFS8 CES4A CAMK2D POLR2B SASS6 RAD51 RPL30 MKLN1 KRT78 SS18L1 CCHCR1 NADK TRAPPC3 GCA TANK PNMA2 HDDC2 PSME2 TAB2 MRPS12 TRIM25 DYNC1LI2 RAB14 PRKRIP1 SGF29 PRMT7 WRAP53 SHROOM2 SNTB2 DPCD TBK1 SERPINH1 ABL2 BLVRA ATP5F1B SCAPER NAA50 PDE6D OTX2 ALDH18A1 SHC4 LZTS2 FOXO3 PTPRQ EIF2S1 DBN1 ZNF597 EPB42 CTBP1 HSP90B1 NUBP2 EMC2 FOXC1 CUX1 POLR2H PBXIP1 PARK7 FARP2 CAPZB MIPEP KCTD17 CSK AVEN NEFL RABGAP1L LBR SEC23A KATNAL1 WDR55 PRKAB1 NUMB DRG1 EPB41 PSEN1 NVL CDK2AP1 L3HYPDH EP300 RPP40 LGALS7 API5 MIB1 ELP3 CASP8 CNOT11 AKAP13 PRPSAP1 PSMC3 MOV10 KCNU1 TXNRD3 GSN NT5C2 EPC2 RANBP9 ELP4 STXBP5L HDDC3 SLC25A3 GOT1 ZC3H4 SHC1 PSMB3 SNX18 GFM1 GPC4 MEPCE SYNPO2 LARP4B CASP6 DNTTIP2 CSNK2A2 FNTB JPT1 IFT22 NPRL2 IFT56 SLC38A10 PRKAR2A MRPL43 ATG13 PSMD12 MYH15 AAMDC FOXL2 UCK2 MTFR1L CFDP1 ATG101 SLC13A2 NSL1 STAT2 SYF2 ATP5PD PPP2R2D IFT25 GIPC1 CNPY2 TRIM26 CLIP4 SSX2IP COMMD10 STAG2 DNAJB6 CORO1B SEC24A AMD1 CCDC25 MLF2 EIF2B1 AAGAB PHRF1 USH2A POLR3K AP1S2 SERPINB1 SRC BRCC3 SERPINB11 KBTBD8 AKR1A1 BIN3 FMN1 IBA57 INO80C DDX39A MIA3 MARK3 NDUFAF1 SDF2L1 REL MRPS16 LAMB1 MRPS35 DLX5 FH REDIC1 CFAP36 PIP4K2A CDKN2C CNOT8 PGAM4 HDAC3 ELAVL2 XDH GSTM3 CNDP2 WDSUB1 CCT6B ANKRD18A SENP1 MEIOSIN SH3GLB2 ZYG11B RSBN1L PJA2 COPA ANAPC4 MINDY3 EIF2S2 PPIP5K2 TSGA10 WDR5 MYLK USP10 PPP1R12C SLC9A3 DIAPH2 SCLY EIF5 NDUFAF3 COL18A1 PYGO2 COPG1 RBM17 PICK1 MMP1 NEDD4 SPART WASF2 GNG2 PPP4R2 CYFIP1 NUBP1 LYSMD1 OPTN ZNF318 ESS2 RABEP2 RBM12 GABRR2 HYCC1 POMP KPLCE SMAP2 RC3H2 EVPL NDUFA2 UBE3D AURKB LUC7L3 ZHX2 BLMH PEF1 HAUS3 DNM1L MDH2 SMYD5 NSMCE2 CALML5 RBM45 PRPF4 ASCC1 VSTM2A PIP TAX1BP1 AGRN ARL2BP HEXIM1 RAB10 PPIL1 ZMYM1 HIGD1A GTF2A1 ADGRA1 BTAF1 ARFGAP2 CENPF RMI2 NSMCE1 E2F3 KRT82 CARNMT1 TXNL1 GAK BRDT UBAC1 NXT1 HSPE1-MOB4 PYCR1 PEX5 PPME1 RPL18 RC3H1 TAOK1 RPL8 PDHA2 HMCN1 MEA1 SNU13 CCDC102A PDHB ADAR TNIK ABL1 SNRPF HOXD10 FBXO22 RNF41 PPP1R8 PAX6 SRR ACTN2 DGCR8 SAMD3 ATP6V1A PGM3 RCN1 PPIH ABCF2 OGT RBBP8 MRPS18C NHERF1 FAM234A ASB7 TSEN34 RABL6 COPS5 PIBF1 LAP3 PALS1 DNAJA4 PSMC6 COPS2 LAMA5 RNASEL HDHD2 BZW1 SFR1 NUDCD2 HMGCS1 TTC22 AZGP1 RO60 CCDC9 PHB2 KIF7 CETN2 NOLC1 DEUP1 RPS19 ATP5ME EXOC7 CCDC97 TTC33 RARS1 NCOR1 RPL23 SYNE2 PARD3 PKP2 DAPK1 SNRNP35 RPL9 SNRPD2 ISCA2 ITPR3 OSTF1 NUP35 CDC123 EDC4 C9orf40 GMPS TRIOBP EIF4G3 TRMU HIBCH NAPA CYP21A2 MAPK14 NHP2 NCKAP1 ASPM MAPKAP1 DNMT1 MTA3 MID2 NAA10 ANKRD17 SWAP70 LZTS3 SYAP1 GLDC TRMT11 CCDC43 MRPS34 HMMR PABPC4L COPS6 TCERG1 CCDC150 CSTA BIRC5 PRKRA HNRNPA2B1 LSM5 ECH1 UNC119 MRPL49 SIPA1L1 CPNE2 RFC2 CRCP CAPN2 RABEPK DCAF8 DPYSL2 UBA2 EIF4E ELOB VPS29 PHACTR3 RNF214 ZNHIT2 TGM5 LYPLAL1 RPLP2 ZNF615 COMMD3 SCLT1 VPS4A UQCRC2 NME8 GTF2F1 CNOT4 HDGF NUMA1 NDUFS2 RPS27L YTHDC2 OR9K2 UMPS EPS15 KHDC4 LMOD3 SYNE1 TUBB8 PPTC7 GSTO1 GCLM RFLNB USP11 TDRD5 TIMM13 CYB5B MIOS ANKRD28 DMXL1 SRPK1 SEC24D HUWE1 NSRP1 C8orf33 ELP2 ACAT1 SNF8 ANAPC15 TWF2 ANKRD52 GDI1 NRBF2 HOXB9 MAK16 OGA SOAT2 RIPK1 CIAO1 COLEC12 WRAP73 ACTR6 GTF2E1 NUP107 COPS7A UBA3 DCP1B NOPCHAP1 CTCF KIF16B CSE1L ANKRD35 DST GATA6 THOC7 DPY19L3 TRAPPC4 CRK CEP83 GYS2 SSNA1 KARS1 RACK1 CKAP4 MARCKSL1 KTN1 PRDX3 HRNR TRMT10C NEK9 MTMR12 ANGPT4 ZNF85 NRBP1 PNN ANKZF1 TCF25 LACTB2 COXFA4 PDILT SAMD4B HAX1 SMC1A SNX9 ANKRD54 THOC6 PFN2 NEBL ZNF143 FTSJ1 TEX11 PELP1 MKI67 MTMR6 SCEL CDK5RAP2 PPARGC1A DIS3 APPL1 ISOC1 LANCL2 GRAMD4 GPX1 SEPHS2 UBE3A NDUFB4 PTK2 PPCDC TENT4B ZBBX MAS1L SORD MRPS10 OTUD5 RRM2B ADGRG4 PSMG2 RIPK2 CPNE3 SKIC2 UBL7 TASOR2 FAM184A NUP54 PLCXD2 PGLS IPO8 CUEDC2 IQSEC1 PQBP1 UFD1 KCTD6 TBC1D4 NOVA2 GMFB HSPBP1 PAPOLA CITED1 NDUFS6 KIAA0825 IFTAP TOMM34 PEPD DDI2 KLC2 DDX24 CCDC30 SF3B5 SURF2 PARP14 RSL1D1 MSH4 WDR33 CAPN1 TNFSF18 RPL5 ATG16L2 HOXC9 ARPC3 TMF1 BAIAP2 MRPL38 USF1 SLC12A5 TIMM50 MUC16 EGLN1 PREPL INTU PWP2 ANKRD60 BRD3 GID8 GPC2 PAPLN DDX3Y RPL28 MTMR2 SLC2A6 SIKE1 ZNF654 CARHSP1 BUB3 POLR2J C6orf163 KLHDC10 MTUS2 HMGB2 RTCA PSMD1 ALDH1B1 DDX21 CSNK1D LYN LHX8 AMOTL1 PDIA6 EIF2AK1 RPL12 PDE1C FBXO3 CACNB4 FAM50A NAA40 DNAJC10 DNHD1 CTNNA2 IDH1 MCRIP2 TSLIG3B EXOSC5 MRPL39 BZW2 CTNNAL1 TBC1D17 SNX24 SNX30 CREB5 OCRL SORBS2 SLC25A13 STAT5A DYNC2I2 BLOC1S4 MIS18A DDRGK1 CRLF3 WDR45B MAP7 MOCS3 YES1 PDK2 COPG2 TARS3 PAAF1 LSM1 ANP32B MCL1 NUDCD1 GPRASP3 CTPS2 RLIG1 COMMD8 SEC24C ACTB PLXND1 ADSL PDCD6IP NAMPT PA2G4 KANSL2 DNAH11 DYNLL1 UIMC1 SRGAP2 PGRMC2 CALR PJA1 S100A8 AMPD2 ATG9A NDC80 MTA1 PDCD6 DOCK7 EEF1A2 GPI MCRIP1 IGF2BP3 POP1 POLR2I GDPD5 CBLL1 PDLIM3 WBP2 CDC34 PSMD3 ECHS1 ZNF48 NUP37 TEP1 OTX1 LRRC47 CNTLN RPS26 GMEB2 EPHA2 MRPL44 HBS1L POLD2 ZC3H15 DYNC1I2 DPH2 MAP3K4 RAI14 UBR2 RAB11FIP2 VPS37A STAM ZNF468 CCDC124 HGSNAT SMIM20 ZNF440 COMMD9 C1orf198 NAA15 EML3 NFATC2IP ZNF346 ACTR1A PRMT3 COPS7B
Column: elife-102667-fig5-data1.xlsx-DH5_proteomics-Gene_names; elife-102667-fig5-data1.xlsx-simple_table-Gene_names; elife-102667-fig5-data1.xlsx-Stats_with_imputed_data-Gene

Genes (454): TRAPPC4 DBR1 TDRD3 PPHLN1 ANXA6 TRIM11 TRIM27 COPS5 TAF5 LMO7 SPECC1L RBMS1 TAF10 GRIPAP1 DAPK3 BAG4 WDR11 DNAAF10 PXN URI1 RP2 KIF2C ELAVL2 LGALS3 MBNL1 CASK GSTM3 AMOT DOCK7 HNRNPLL PALS1 NDUFA13 GCC2 PFDN6 CNOT10 RNMT CSTF1 GTPBP1 TIAL1 HELZ HOMER1 GPX4 TRIP4 G6PD PAWR CARS1 TCEA1 NEK9 R3HDM1 SAMD4B TES GNB1L KAT2A CHMP1A CNOT3 RFLNB ASDURF PEAK1 ROCK1 CTNND1 RSPH3 AAMP KIF1B MEX3A CHMP5 ANXA5 PRMT3 GEMIN4 ABLIM1 ANXA11 EML3 SUPT7L SNX9 CCDC6 CAMK2D TBCA ITPR3 HSPA14 MAGED1 SPOP STK26 MRPS27 WRAP73 ALDH16A1 PPP1R9B WDR48 MYO5C DUSP12 SORD SPATS2L NXT2 SARS1 PPP4R1 KCTD12 LRCH3 PUM2 TBK1 MARK3 SEC23IP CSNK1A1 DHPS LSM14B FTO BLMH SNX5 PDRG1 STK24 ELP1 PRKAG1 MYO18A UACA KATNA1 ALKBH5 TK1 PDE4DIP PPP1R9A CWF19L1 SSX2IP PUM1 DGCR8 NSUN5 ITPK1 PSMD10 CCDC61 RANBP10 PRKRA PAN2 EIF1 LIMCH1 SH3PXD2B GOLGA2 S100A11 CASC3 PPIL1 ARPC2 RBX1 DCP1A MYLK EIF2AK2 MPRIP NTPCR ANXA7 AKAP9 TXNRD1 ARHGAP11A CARM1 SMG6 IPO4 AURKB SEC23B OTUB1 PPP6C ARPC5L RBM4 TOP3B QNG1 DPCD PSAT1 GOLGB1 PIH1D1 LRRC47 NDEL1 HECA ASCC3 ARMC6 IFIT5 IFT46 CEP131 WTAP PNP NUDT16L1 MPLKIP LARP4B TOE1 RBM45 UNK SPATS2 NAF1 VPS28 POLR3A RAMAC CDKN2A ZCCHC3 DYNC2I2 OSBPL8 PRC1 IFT20 CSNK2A2 HBS1L HDHD2 CNOT9 MKRN1 HABP4 CMAS DHX57 UBAP1 PAN3 PAIP1 SERPINB6 ADH5 CUTA OTUD4 TOM1 ACP1 MED4 HERC5 PAIP2 ATXN10 ZNF598 DRG2 FAM120B ITPR2 PALM2AKAP2 KIF2A PPIL3 VPS37B GSTO1 AKR1B1 NDUFA8 VTA1 NSMCE3 TRIOBP PPFIA1 TOLLIP ZC3H7B PURA RIPK1 UGGT1 PIBF1 ASCC1 MCMBP TBCE FBXO11 CSPP1 CLIP1 TSG101 HOXB9 OFD1 GRB2 CKMT1A SNX27 NCBP2 TRMT2A CAMK2G QKI CLTB NDUFS3 VPS29 RNF214 CLASP2 MKRN2 EPB41L4B CC2D1A PPP5C CDC42BPA UMPS CNBP RIOX2 CEP55 NF2 SVIL AP1G1 PRKAA2 LGALS3BP RNH1 FLOT2 PSMD9 MVB12A LIN7C MED25 CEP290 KIF1C DARS2 BBS4 WASF2 RTCA GLUL UPF3B GTSE1 SNTB2 RO60 CARNMT1 UXT TCAF1 VPS26A PKP4 NARS1 CGN BCCIP TASOR2 RFC5 DHX40 EIF4E ELP3 PEPD UBE2L3 RBM38 PATJ DCTPP1 EIF4E2 PPP1R12C CA2 SPART AURKA ANKRD28 TBCC DST AP1M1 RBFOX2 YPEL5 CNOT8 XRN1 COPE PBDC1 PAAF1 GFPT1 FBXW11 PDZD11 DENR ADSL BCAS2 SRM ESD GSN UBE2V1 CNOT2 AGO2 NFX1 MYO1D CCDC9 PURB FTSJ1 MCRIP1 AGO3 DFFA TRIM56 IFT74 CSK PFDN1 BAG3 ITPRID2 SELENOM UPF2 TRIP6 GOLGA4 DPYSL5 COPS4 TTLL12 CBL RPP25L CAPN1 ARPC1A SRBD1 AIP WDR26 MCTS1 VPS37A VPS35 ANKFY1 ORC4 KIF7 TSLIG2 XIAP APOBEC3F CIZ1 SLBP TXLNA EDC3 WDR6 CCDC138 CCDC14 DHX36 ROCK2 MAGOHB ZNHIT3 HELZ2 NIT1 TRAPPC3 KANK1 MCRIP2 SMG5 TRMT11 SLC25A10 CNOT7 PPP1R12B MIB1 APOBEC3B SELENOH CPNE1 TAF6 MAPKAP1 KIAA1671 DYNC1LI1 UCHL3 PRKAA1 TSN RPIA PELO AVEN RNASEL ARHGDIA CUL1 MPHOSPH8 PDLIM7 COA7 PAFAH1B2 RBM7 CTH ABRACL KIAA0930 VTN PDCD2L SMU1 GPX1 NEXN CSNK1E GLOD4 RCN1 PARP2 AASDHPPT FAM91A1 CSNK2B PGM3 PRDX5 LRRFIP2 KLHL12 SRI RC3H1 ECPAS CLIC4 RBM6 TMOD1 AP2A2 CDC123 MAPK3 PSMF1 LRCH2 ARPC1B MAPK1 TOM1L2 MOV10 TTC4 AGO1 CPEB4 VPS37C ARPC3 LSM1 PRKD2 MOCS2 ATIC FLII ZC3H7A SGF29 ASCC2
Column: elife-102667-fig6-data3.xlsx-Sheet1-Gene

Paper: PMC11677243
